Paper: PMC8883442
Source: Rummagene, which extracts columns of genes from supplementary tables. Genes are given as human symbols even where the study used another organism, and not in the table's order.

Column: MSB-18-e10820-s004.xlsx-EV4_Kinases-Name
Caption: activity groups, from topmost active through highly to moderately active kinases (Fig 1C, Dataset **EV4**)  Dataset EV4  Click here for additional data file
Genes (260): AAK1, ABL2, ACVR1, ACVR1B, ACVR1C, ACVR2A, ACVR2B, ACVRL1, ADCK1, AKT1, AKT2, AKT3, AMHR2, ARAF, AURKA, AURKB, AXL, BLK, BMP2K, BMPR1A, BMPR1B, BMPR2, BMX, BTK, BUB1, BUB1B, CAMK1, CAMK1D, CAMK1G, CAMK2A, CAMK2B, CAMK2D, CAMK2G, CAMK4, CAMKK1, CAMKK2, CAMKV, CDC7, CDK10, CDK15, CDK16, CDK17, CDK18, CDK2, CDK3, CDK4, CDK5, CDK6, CDK7, CDK8, CDK9, CDKL3, CHEK1, CHEK2, CILK1, CLK1, CLK2, CLK3, COQ8A, COQ8B, CSK, CSNK1A1, CSNK1A1L, CSNK1D, CSNK1E, CSNK1G1, CSNK1G2, CSNK1G3, CSNK2A1, CSNK2A2, DAPK1, DAPK2, DCLK2, DYRK1B, DYRK2, DYRK3, DYRK4, EEF2K, EIF2AK1, EIF2AK2, EIF2AK4, EPHA2, EPHB1, FASTK, FER, FES, FGFR1, FGFR3, FGFR4, FGR, FRK, FYN, GRK2, GRK4, GRK6, GSK3A, GSK3B, HCK, HIPK1, HIPK4, IGF1R, IKBKE, ILK, IRAK2, IRAK3, IRAK4, ITK, JAK2, JAK3, LCK, LIMK2, LYN, MAK, MAP2K1, MAP2K2, MAP2K3, MAP2K4, MAP2K5, MAP2K6, MAP2K7, MAP3K11, MAP3K12, MAP3K14, MAP3K20, MAP3K7, MAP3K8, MAP4K2, MAP4K5, MAPK1, MAPK10, MAPK11, MAPK12, MAPK13, MAPK14, MAPK3, MAPK4, MAPK6, MAPK7, MAPK8, MAPK9, MAPKAPK3, MAPKAPK5, MARK2, MARK3, MARK4, MATK, MERTK, MKNK1, MOS, MYLK, MYLK2, NEK11, NEK2, NEK3, NEK6, NEK7, NEK8, NLK, NRBP1, NUAK2, OXSR1, PAK1, PAK2, PAK4, PAK5, PAK6, PBK, PDGFRB, PDIK1L, PDPK1, PHKG2, PIK3R4, PIM1, PIM2, PIM3, PINK1, PKN1, PKN3, PLK1, PLK2, PLK3, PLK4, PRKAA1, PRKAA2, PRKACA, PRKACB, PRKACG, PRKCA, PRKCB, PRKCG, PRKCH, PRKCI, PRKCQ, PRKCZ, PRKG1, PSKH2, PTK2, PTK2B, PTK6, RAF1, RIPK2, RNASEL, RPS6KA1, RPS6KA2, RPS6KA3, RPS6KA4, RPS6KA5, RPS6KA6, RPS6KB1, RPS6KL1, SCYL3, SGK1, SGK2, SGK3, SLK, SRC, SRPK2, SRPK3, STK11, STK16, STK17B, STK24, STK25, STK3, STK32B, STK32C, STK33, STK38, STK38L, STK39, STK40, STRADB, SYK, TAOK3, TBK1, TEC, TEK, TESK1, TESK2, TGFBR2, TIE1, TLK1, TLK2, TNK1, TNK2, TRIB2, TRIB3, TSSK1B, TSSK3, TSSK6, TTBK2, TTK, TXK, TYK2, TYRO3, ULK4, VRK1, VRK2, YES1, ZAP70
